Source: Rummagene, which extracts columns of genes from supplementary tables. Genes are given as human symbols even where the study used another organism, and not in the table's order.

Genes (450): ABCB11, ABL1, ABL2, ABR, ACACB, ACAT2, ADAM9, ADGRA2, ADNP, AGO3, AGT, AGTR2, AKAP1, ALDH3B1, ALDH3B2, ALKAL2, AMBRA1, AMDHD2, ANGPT2, ANGPTL3, ANK2, ANK3, ANKRD33, ANXA2, APBA1, AR, ARC, ARF6, ARG1, ARG2, ARHGAP40, ARHGEF10L, ARRB2, ARTN, ASB13, ATF4, ATP13A5, ATP1A3, ATP1B2, ATP6V1E2, ATP6V1G2, AURKB, BAG5, BBC3, BCL2, BCO2, BCR, BMP10, BMP2, BOD1, BPGM, BRF2, BRSK2, C1QB, C4A, C5, C5AR1, C6, CAMK2D, CAMSAP1, CASP8, CASQ2, CAT, CATSPER3, CATSPER4, CATSPERD, CAV1, CBARP, CCAR2, CCDC125, CD28, CD4, CD74, CDC42, CDHR5, CDK1, CDON, CELA1, CENPI, CHMP3, CHMP4A, CHMP5, CHRNA9, CLEC4G, CLYBL, CMPK1, CNST, COLQ, CORO1C, CTR9, CUL3, CYP1A1, DAPK1, DDX39B, DHX34, DLG5, DNMT3B, DOCK4, DPF2, DRD5, DUSP2, DUSP5, DUT, EBF3, ECD, ECRG4, EDNRB, EFNA4, EGF, EGFR, EGR2, EIF2B1, EIF4G1, ELL, EN2, EP300, ERCC3, ESR1, EXOC1, F2RL3, F7, FAR2, FAS, FBLN1, FBXO4, FCN1, FEN1, FERRY3, FGA, FGF3, FLCN, FLG2, FLNA, FLT1, FN1, FOXN1, GABPA, GAD2, GATA2, GATA6, GCLM, GFUS, GGT5, GGTA1, GH1, GHSR, GJC2, GLI2, GM2A, GMNN, GNAI2, GOLGA8J, GOT1, GPI, GPR17, GPX4, GRHL2, HACD4, HDAC9, HEYL, HIPK2, HLA-DMB, HNRNPA1, HPGD, HRAS, HSPBP1, HTR1F, HTR2A, HYAL3, ICAM5, IDE, IFNA2, IKBKG, IL12B, IL1B, IL1R1, IL2, IL36B, INPP5F, INPP5K, INSIG2, IRAK2, IRF5, ISL1, ITGA4, ITGB3, JADE1, JAM3, JPH2, JUN, JUP, KARS1, KCNH2, KCNK2, KCNK4, KDM4E, KLF4, KLK7, KMT2D, KNL1, KRT20, LAMP3, LAT, LEPR, LGALS3, LILRA5, LIME1, LOC102724971, LOX, LPGAT1, LRP8, LRPAP1, LRTOMT, LSM1, LYN, MACF1, MACROH2A1, MAP1LC3A, MAP6, MAP6D1, MAPKAPK2, MC3R, MDFIC, MEPCE, MFHAS1, MGAT2, MIA2, MLLT6, MOS, MRE11, MRPL50, MRPS9, MT1B, MT1M, MTA1, MTBP, MUC20, MYBPC3, NBN, NDST2, NDUFAF5, NEDD4, NEDD4L, NEDD9, NEUROG1, NF2, NMB, NMT1, NPNT, NSMCE2, OGFOD1, OGT, OPHN1, OPRL1, OR4K17, OR5AR1, OR5T3, OR6F1, OR8H1, OR8H3, OVOL1, OVOL2, P2RX1, PA2G4, PAK1, PAK3, PAM, PARD3, PARD6A, PAX6, PBK, PCGF2, PCSK9, PDE3A, PDE3B, PDGFRA, PDGFRB, PDK4, PEG10, PELI1, PEX5, PGAM5, PHB1, PHYHD1, PIK3CG, PINX1, PITPNM2, PITX1, PKD1, PKD2L1, PKLR, PKP1, PKP2, PLAA, PLCG1, PLD6, PLXNA3, PMAIP1, PML, PON2, PPP1R16B, PPP1R8, PPP2R3C, PPP2R5B, PPP3CB, PRKACA, PRKACG, PRKAG2, PRKAR2B, PRKCA, PRKCD, PRKCZ, PRKN, PRMT1, PRPF19, PSAP, PSMA4, PSMB2, PSMD1, PSMD13, PTCRA, PTGR3, PTGS2, PTK2B, PTPRA, PTPRN2, RAB14, RAB21, RAB29, RAB3B, RAB4A, RAD1, RAG2, RAP1GAP2, RASAL3, RBPJ, RC3H2, RCHY1, RDX, REST, RHOA, RHOBTB3, RIGI, RIMS2, RIOK2, RNF11, RNF217, RNF25, ROBO1, RPA3, RPS10, RPS11, RPS6KA5, RRAS, RREB1, RTN4, RWDD3, S100A14, SCRIB, SELENOK, SEMA4A, SEMA4C, SERPINB1, SGCB, SH3BP1, SH3PXD2B, SIGLEC15, SLC17A8, SLC8A1, SMAD1, SMG6, SMURF2, SNAI2, SNCA, SNRPA, SNX9, SOCS3, SOD1, SP1, SP100, SPATA46, SPTBN2, SRF, SRI, SRRT, SSTR1, STAR, STARD13, STOML2, STRA6, STX4, SUCNR1, SULT1A3, SUMO1, SYK, SYNJ2BP, TBL1XR1, TCF7L2, TCTN1, TFDP1, TFEC, TGFB1, TH, THOC3, TIGAR, TIMM13, TIMM21, TNFAIP6, TNFRSF10A, TNFRSF11A, TNFRSF1B, TNFSF11, TNFSF13, TNFSF8, TNNC1, TOP2A, TPM1, TRAF7, TRAPPC6A, TRIAP1, TRIM11, TRIM5, TRPC5, TRPC6, TTC21B, UBE2J1, UBE2V2, UBQLN2, UPF1, USP15, USP47, VAMP3, VAMP8, VAPB, VIL1, VIM, VPS11, VTN, WASHC2C, WDR12, WDR62, WNT1, XIAP, XRN2, ZBTB7C, ZC3HC1, ZCCHC8, ZDHHC15, ZFYVE19, ZNF35
Column: bt-30-1-98-supple2.xlsx-GO_BP-Unnamed_298

Genes (436): ABHD3, ABL1, ADCY4, ADSL, AGO4, AGT, AGTR2, AHR, AIF1, AIM2, AKT2, ALG2, ANGPT2, ANKRD17, ANTXR1, AP1G1, AP2A1, APC, APEX1, APLNR, APOA1, APOC2, APOE, ARF4, ARHGAP35, ARHGDIA, ATP1B3, ATP5F1C, ATP5PB, ATP6V0A1, ATP6V1E2, ATXN1L, B4GALT1, BAD, BANK1, BBS4, BCL10, BICD2, BIRC2, BIRC6, BMF, BMP7, BRAF, C1QC, C4B, C4BPA, C6, CACNA2D3, CAPN2, CARMIL1, CASP8, CASR, CAT, CBLC, CD79B, CDCA2, CDON, CENPX, CEP192, CHD1L, CHIA, CHMP3, CNEP1R1, CNOT12, COLEC11, CORO7, CPEB3, CRB2, CTDP1, DAPK3, DDIT4, DDX42, DHCR24, DLL4, DNAJC15, DOCK3, DOCK4, DOCK8, DUSP3, DUSP6, EDC4, EEF2, EFNA5, EGFR, EGR1, EIF2S3B, ELANE, EMX1, ENDOG, ENO1, ESR2, EXOSC9, EZR, F10, FAT1, FBLN1, FBXO31, FBXO43, FBXW7, FCGR2A, FDFT1, FERMT3, FES, FGB, FGF18, FGF19, FGF4, FKBP4, FLNB, FLT3, FLT4, FOXO3, FOXP3, FRMD7, FXYD1, GAA, GATA3, GCNT2, GHR, GIT1, GJA5, GJC2, GLI3, GLP1R, GLRA3, GNAI2, GNAO1, GOLGA8T, GPC2, GPER1, GPI, GPLD1, GPX1, GRAP2, GRB2, GREM1, GRIN1, GSKIP, H3-3A, HAMP, HDAC4, HEBP2, HIBCH, HIF1AN, HIGD1A, HLA-DPA1, HNRNPA2B1, HP, HPCA, HRG, HSP90AA1, HSPB1, HTR2A, HTR2B, HTRA1, IFI27, IFNG, IFT74, IFT81, IKZF3, IL12RB1, IL13, IL1B, IL1RAP, IL21, IL37, IL4, INPP5K, IRF1, IRF7, IRF8, ITGA8, ITGAM, ITGAV, ITGB1, ITGB8, ITM2C, JHY, JPH4, KARS1, KCNH5, KCNJ2, KCNS3, KDM4A, KHSRP, KIRREL1, KLHL22, KRAS, LAIR1, LBR, LHB, LHX2, LIF, LMO3, LNX1, LOXL2, LOXL3, LPL, LRSAM1, LTA, LUC7L2, MAPKAPK2, MAPKAPK5, MAPT, MARK2, MBNL3, MCEMP1, MCOLN2, MCU, MCUB, MDM2, MELK, METTL3, MGAT3, MIF, MPC1, MRPL1, MST1R, MT1E, MT1X, MUL1, MYC, NALF1, NAPA, NAPEPLD, NAXD, NCOA1, NDRG4, NDUFA2, NEFL, NELFE, NETO2, NEXMIF, NF1, NFE2L2, NFKB1, NGEF, NHERF1, NODAL, NOS1, NOS2, NR2F2, NRBF2, NRK, NUDT9, OBSL1, OPRM1, OR14K1, OR4N5, OR5T1, OR5T3, OR8B12, OR8K3, OTOP3, OTX2, P2RX3, PAIP2, PAK5, PALB2, PAM, PAWR, PAX6, PCBD1, PCSK9, PDCD4, PDE4B, PDE4D, PDGFA, PEBP1, PEX19, PGLYRP4, PHC3, PID1, PIK3R1, PINK1, PITX2, PKD2, PKM, PLA2G3, PLA2G6, PLAUR, PLCE1, PLXND1, PON3, POU3F1, PPM1E, PPP1R9A, PPP3CA, PPP3CC, PPWD1, PRKAA2, PRKAR1A, PRKCA, PRKCD, PRKCE, PRKD1, PRKDC, PROK1, PRPF19, PRUNE1, PSEN1, PSMA1, PSMA5, PSMB3, PSMD11, PSMD2, PSME1, PSMF1, PTGER4, PTPRE, PTTG1, RAB17, RAB5A, RAB6B, RAC2, RADX, RB1, RBMS3, RELA, RELCH, REM2, REST, RFPL1, RFX3, RHOA, RINT1, RIOK2, RIPK2, RNF113A, RNPC3, ROBO2, RPE65, RPL10, RPL10A, RPL13A, RPS11, RPS12, RPS27L, RSPO3, RTP3, RUBCN, RUNX1, RXRA, RYK, SARNP, SCRIB, SELENOT, SERPINA6, SERPINF1, SETD2, SFRP2, SGCD, SGK1, SH2B1, SIPA1, SLC24A1, SLC2A9, SLC45A2, SMAD2, SMAD5, SMCHD1, SNPH, SNRPA1, SNX5, SOCS6, SOX2, SOX4, SP1, SPACA1, SPEN, SRC, SRPX2, SSBP3, SSC5D, SSH1, SSH3, SSTR2, ST8SIA3, STAC, STAC3, STAT5A, STAT6, STK26, STMN1, STXBP1, STXBP4, STYXL1, SULT2A1, SYNPO2L, SYPL2, TAOK2, TDG, TEK, TFDP2, TFF3, TGFB1I1, TGS1, THRB, TIGAR, TIMM10, TLE6, TLR2, TMEM102, TMEM97, TNFRSF1A, TNFSF4, TNFSF9, TNNT2, TPR, TREM2, TSC1, TSC22D3, TTLL1, TTR, TXN2, UBE2V2, UBQLN1, UCN, UFL1, UNC13C, UNC13D, UQCC1, USP21, USP3, USP50, VAPA, VPS11, WEE1, WNT3, WNT3A, WNT5A, WWTR1, XPR1, XRCC6, YTHDC2, ZCCHC3
Column: bt-30-1-98-supple2.xlsx-GO_BP-Unnamed_299

Genes (440): ACHE, ACTG1, ACTN2, ADIPOQ, ADNP, AGO1, AGO2, AGXT, AHSG, AMPD1, AMZ1, ANKLE2, ANKRD53, ANO6, APEX1, APLP1, APOE, AQP3, ARHGAP22, ARHGAP35, ARHGAP4, ATMIN, ATP11C, ATP13A2, ATP1A2, ATP5MC2, ATP6V0D1, ATP8A2, ATP8B1, AURKB, AVP, B4GALNT1, BBS4, BCCIP, BCHE, BCL11A, BGLAP, BIRC3, BIRC5, BMP4, BMP6, BMP8B, BRCA1, BST1, C1R, C4BPB, C5, CAPRIN1, CAPZA1, CASK, CASP9, CBR4, CCL2, CCND1, CCR2, CCS, CD177, CD27, CD81, CD83, CDC14B, CDC50B, CDK16, CDK5RAP3, CDY1B, CELA1, CHMP4C, CLEC5A, CLRN1, CNDP2, CUBN, CXCR3, DAB2, DAXX, DDX28, DGAT2, DGUOK, DHODH, DLG5, DLL1, DMTN, DNAJC27, DRD1, DUSP4, DUSP5, DUSP7, EFNA1, EFNA5, EFNB1, EGFR, EGR2, EGR3, EIF2AK3, EMP2, ENO1, ENPP1, EOMES, EPGN, ESCO2, ESRRA, ETV1, EXOSC10, EXOSC5, FASLG, FAT2, FBXL13, FBXL18, FBXO7, FCGR2B, FCN3, FEZF2, FGF2, FGF5, FGF8, FIGNL2, FIS1, FLCN, FLT3LG, FOXB1, FOXJ1, FOXP2, GABPA, GAL, GALNT11, GALNT4, GALR1, GATA4, GDNF, GHRL, GHSR, GIP, GLDN, GLI1, GLI2, GNA11, GNAQ, GNAS, GNS, GOLGA8K, GPAM, GPLD1, GPR183, GPRC5B, GPX4, GRAMD1A, GRIA1, GRIK5, GRIN1, GRINA, H2BC1, H2BC21, H3-3B, HDAC4, HES1, HLA-DPB1, HNRNPC, HPN, HPS4, HSF1, HSPA1A, HTR1B, HTR2B, HTR2C, HTRA4, IFI16, IFNG, IFT54, IGF1, IGF1R, IKZF2, IL12RB2, IL1R1, IL1RN, IL26, IL33, IL36A, IL4R, IMPACT, IRF3, IRS2, IRX4, ISG20, ITGB1, JADE1, JAG2, JAK1, KCNE2, KCNJ3, KDM4A, KEL, KLKB1, KREMEN1, KRTAP4-5, LARP6, LDHC, LDLRAD4, LGALS9, LGR5, LHCGR, LMAN1L, LMNA, LOC102724971, LPXN, LRSAM1, LSM5, LTB, LZTS2, MADD, MAP3K14, MAP3K21, MAPK1, MAPK3, MAPK8IP2, MAS1, MATN2, MBTPS1, MECP2, MGAT5, MINAR1, MISO1, MLXIPL, MMP26, MRPL44, MT1F, MT2A, MT3, MTOR, MYC, MYF5, NAPEPLD, NEFL, NEK2, NETO1, NEUROD2, NFKBIA, NFKBID, NIPAL4, NKD1, NLGN1, NLRP7, NOP53, NOS1, NOS3, NOTCH1, NPEPPS, NPTN, NPY5R, NR1H4, NRK, NRP1, NRROS, NSMF, NUP62, OPN1MW, OR11G2, OR2W3, OR5T1, OR8G5, OR8J1, OR8K1, P2RX4, P2RX7, PAFAH1B1, PAFAH1B2, PAGR1, PARD6A, PARP10, PAX5, PCK1, PCSK9, PDE4D, PDGFB, PDGFRB, PECR, PELO, PFDN2, PFKFB1, PHLDB1, PHPT1, PILRB, PIP5K1A, PKD1, PKN1, PLA2G10, PLA2G2D, PLAGL1, PLAT, PLCE1, PLIN5, PLN, PLPP6, PLXNA3, PLXNB2, PMAIP1, POR, POU3F2, POU4F1, PPP1R10, PPP1R13B, PPP1R9A, PPP1R9B, PPP2R5B, PPP3R1, PRDM2, PRDX5, PRKAB1, PRKAR1B, PRKCA, PRKCD, PRKCZ, PRPF19, PRPF40A, PSEN1, PSMA2, PSMA6, PSMB4, PSMD12, PSMD3, PSME2, PSMF1, PTEN, PTK2B, PTPRC, PTPRN, RAB34, RAD21, RAD21L1, RAN, RAPGEF2, RARA, RASEF, RBMX2, RCE1, RGN, RHOA, RHOG, RIF1, RIMS3, RING1, RIPOR2, RNF31, RPL38, RPS12, RPS13, RRP8, RTN4R, RUFY4, RWDD3, SALL1, SARM1, SART3, SAV1, SCG3, SCN3B, SCOC, SCP2, SEMA5B, SGCG, SHANK1, SHH, SHISA2, SIX1, SKAP1, SLC26A2, SLC2A1, SLC39A10, SLC44A4, SLC5A7, SLC9C1, SLIRP, SMAD3, SMURF1, SNRPB, SOX11, SPN, SQLE, SRD5A1, SRF, SSH1, SSTR3, STARD13, STC1, STING1, STOX1, STXBP6, SULT1A3, SYT7, TAB3, TACR3, TCTN2, TFE3, TGFA, TGFB1, TGFB2, THY1, TIFA, TIGIT, TIPARP, TMBIM6, TNFRSF11A, TNFRSF14, TNFRSF1B, TNFSF4, TNPO3, TNRC6A, TOMM7, TPPP3, TREM1, TRIAP1, TRIM59, TRPC1, TSC2, TSPO, TTC21B, TTN, TUBG2, TXNDC8, TXNRD1, U2AF2, UBE2S, UBL4B, UNC5CL, USP17L2, USP50, UTP25, UTRN, VAPB, VEGFA, VPS4A, WAS, WDR35, WDR70, WFS1, WNT5A, WWC2, XBP1, YES1, ZC3H12A, ZC3HC1, ZHX2
Column: bt-30-1-98-supple2.xlsx-GO_BP-Unnamed_300

Genes (442): A2M, ABCC3, ABL1, ACAD11, ACOT11, ACSL5, ACVRL1, ADGRF5, AHR, AICDA, ALX4, ANGPT1, ANKRD11, ANXA8, ANXA8L1, AP3B1, APLNR, APLP2, APP, ARAF, ARCN1, ARFGEF3, ARHGDIB, ARHGEF1, ARL2, ASGR1, ATF5, ATL1, ATP1A2, ATP2C1, ATP5MC1, ATP6AP1, ATP6V1F, ATP7A, B3GAT1, B4GALT4, BAG4, BAIAP2L2, BCL2, BLOC1S3, BMP5, BPIFB1, BRAF, BRPF1, BST1, C1S, C3, C5AR2, C7, CACNB3, CADM1, CADPS, CAPN1, CAPRIN1, CAPZA2, CASP8, CATSPERZ, CCDC22, CCL21, CCM2, CCN1, CCNK, CCNY, CCR2, CD27, CD55, CDC14A, CDK1, CEACAM1, CENPP, CENPX, CEP76, CFLAR, CHMP4A, CINP, CRTAC1, CRTC1, CRTC3, CX3CL1, DCAF17, DDHD2, DDIT3, DDX25, DERA, DHCR7, DICER1, DIS3, DISP1, DMRTA2, DNAJA1, DNAJC10, DRD2, DUS3L, DUSP5, DUSP6, DUSP9, DYNAP, ECT2, EFCAB7, EFNA3, EFNB2, EGFR, EGR1, EGR4, ELANE, EMILIN2, EP300, EPC1, EPHA1, EPHA4, EPHA7, ERO1B, ETS2, ETV5, EXOSC8, EXOSC9, FANCL, FAP, FBLN2, FBXO7, FDPS, FGA, FGF10, FGF3, FGF6, FKBP4, FMR1, FOXL2, FSTL4, GABPB1, GABRQ, GADD45B, GAK, GATA6, GBA1, GCNT4, GDNF, GHRL, GIP, GIPR, GJA5, GLE1, GLI1, GLI2, GLI3, GNA15, GNB1, GPC3, GPC4, GPER1, GPI, GPS2, GPX6, GRID2, GRIN1, GSPT2, H2AC25, H2BW1, HACD3, HCK, HCN1, HDAC4, HES5, HIRA, HLA-E, HNRNPD, HOOK3, HRC, HSF1, HSPA1A, HSPA1B, HSPB1, HSPG2, HTR2A, HTR2C, HTT, ICAM1, IDE, IFI27, IFNA2, IFNK, IFT172, IFT52, IGL, IL13, IL2, IL6, IMPACT, INKA2, INS, INSM1, IRF4, ITGB3, IWS1, JUN, KANK1, KCNA5, KCNJ5, KCNJ8, KIF18A, KIF5B, KIT, KLF9, KLKB1, KNG1, KRTAP1-3, KRTAP4-3, LAMP1, LAMP3, LDLR, LEP, LGR4, LMBRD1, LMO2, LRCH1, LRTM2, LSS, LY6E, MAG, MAGEL2, MAGI2, MAP4K3, MAP4K4, MAPK3, MAPKAPK5, MARK2, MAS1, MBIP, MC2R, MCF2, MCM9, MCMDC2, MEF2A, METTL21C, MFHAS1, MIEF1, MINK1, MLXIPL, MMP8, MNS1, MPC2, MRGPRX1, MT1G, MT3, MTCP1, MTM1, MVB12A, MYF6, NAPB, NF1, NFATC4, NFKBIB, NIPAL3, NKD2, NLRP12, NOG, NOL6, NOS2, NOTCH1, NPHP3, NPHS1, NQO1, NR1I2, NR2E1, NTRK2, NXT1, NXT2, OR10G8, OR11H7, OR2T8, OR5M9, OR8K1, OR8U3, ORMDL2, OXSR1, P2RX5, P2RY6, PAN3, PBX1, PCK2, PCNA, PDGFB, PDGFD, PFKFB2, PFN1, PGAP1, PIAS4, PKD2L1, PKN2, PLA2G6, PLAU, PLCB1, PLK1, PLS3, POU4F2, POU4F3, PPBP, PPM1D, PPP1R15A, PPP1R9A, PRKAB2, PRKAG3, PRKAR2A, PRKCB, PRKCE, PRKCG, PRKDC, PRKRA, PRORP, PRPF40A, PSMA7, PSMB5, PSMD10, PSMD13, PSMD4, PTAFR, PTPA, PTPN2, PTPRK, PXN, PYCARD, RAB23, RAB6A, RAB8B, RAC1, RAD51, RANBP1, RAP1A, RAPGEF1, RBFOX2, RCN3, REG1A, RELL2, RGP1, RHBDD1, RIPK2, RLF, RNF14, RNF167, ROCK1, ROCK2, ROR2, RPS13, RPS14, RUNX3, RYR2, SAR1A, SCT, SCX, SEC16B, SEMA6D, SESTD1, SF3B6, SH3RF1, SHC2, SHH, SIRPG, SIRT1, SIRT5, SIX4, SLC15A3, SLC24A2, SLC2A4, SLC34A1, SLC7A11, SLPI, SMAD4, SMPD3, SNAPIN, SNRPB2, SOST, SPATA24, SPMAP2, SPRED1, SPTA1, SRC, SREBF1, SS18L2, SSTR4, STARD7, STIM1, STK24, STK3, STK39, SUFU, SULF2, SYNJ1, TAOK3, TBXT, TCN1, TERT, TFRC, TGFB1, TGFB3, THBS1, THEMIS2, TIMM9, TM7SF2, TMEM38B, TMPRSS5, TNF, TNFSF11, TP63, TRAT1, TRIP13, TRPC3, TRPV1, TRPV3, TTK, TUBA8, TYMP, TYMS, UBASH3B, UBB, UBL5, UBR1, UGT2B28, ULK2, UNC13A, USP10, UTP6, VAMP7, VAPA, VCL, VCPKMT, VEGFA, VLDLR, VPS13C, VPS37D, VPS4A, WIPF1, WLS, WNT1, WRAP53, ZAP70, ZFP36, ZFP36L1, ZFP41, ZFYVE1, ZNF365, ZNF451, ZNF8
Column: bt-30-1-98-supple2.xlsx-GO_BP-Unnamed_301

Genes (439): ABCA1, ABCC8, ABLIM3, ACAD8, ACE, ACOT13, ADAMTS9, AJUBA, AKR1C3, ALOX5, AMACR, ANO6, ANTXR1, AP1AR, APIP, APOA1, APOH, APP, ARG1, ARHGAP6, ARHGDIG, ARHGEF6, ARL6, ARSB, ATAT1, ATF3, ATP5PO, ATP6V0D1, B4GALT3, BAG4, BAK1, BAX, BCL2L2, BCL6, BICC1, BIN1, BMF, BMP8A, BMPR1A, BPIFA1, BRCA1, BST2, C2, C5AR1, C7, C8A, CAPN3, CAPZB, CARNS1, CASP10, CBFB, CCDC22, CCDC63, CCDC88A, CCL11, CCL25, CCL5, CCT6A, CD14, CD274, CD28, CD40, CENPQ, CFAP157, CFI, CHMP3, CHMP4C, CHP2, CLEC4A, CMPK1, CNTNAP2, COLEC12, CPEB4, CXCR1, CYFIP1, CYP39A1, DCHS1, DCPH1, DDR1, DDX1, DENND3, DEPDC7, DGKD, DHCR24, DIO3, DIXDC1, DMAP1, DNAJB2, DND1, DRC5, DRD4, DSTYK, DUSP6, DUSP7, DVL1, DYNC1LI1, DZIP3, EFNA5, EFNB3, EGR1, EGR3, EIF3K, EIF4E, EMP2, EPHA3, EPHB1, EPHB2, EPO, ERRFI1, ETV3, ETV6, EXOC3L1, EXOSC10, FADD, FBLN1, FBN1, FCER2, FCGR3B, FDX1, FGB, FGF18, FGF2, FGF21, FGF4, FGF7, FHOD3, FKBP8, FLT4, FMN2, FOXG1, FOXJ2, FYN, FZD5, GATA2, GBX2, GINS1, GJA1, GLI2, GLI3, GLP2R, GMFB, GNAI1, GNRH1, GOLGA6C, GOLGA7, GPER1, GPLD1, GPR35, GPR37, GPS2, GRAMD2A, GRIN1, GRN, HBZ, HDAC7, HDAC8, HECW2, HENMT1, HEY1, HLX, HMGA2, HNRNPU, HORMAD1, HSPA1B, HSPA2, HSPA8, HSPG2, HTR2B, HTR3A, HTT, ICE1, IFNB1, IFNG, IGLL1, IL11, IL13RA1, IL1R2, IL2, IL2RA, IL33R, IL4, INAVA, INKA2, INSR, IRF7, ITGB7, JAGN1, JCHAIN, JUNB, KANK3, KCNA1, KCNB1, KCNJ8, KCNK18, KCTD5, KDM1A, KIF13B, KLKB1, KNG1, KRI1, KRTAP1-1, LAG3, LAMP2, LAMTOR3, LEF1, LEPR, LOXL2, LPAR1, LPL, LRIG2, LTA4H, LTBP2, LUC7L, LY6D, LY6H, LYZL1, MAG, MAGEF1, MAP1S, MAP2K1, MAPK1, MAPK11, MAPK15, MAPKAPK5, MAVS, MAX, MBD3, MDFI, MEF2A, MEIOB, MINK1, MKKS, MLXIPL, MMP12, MRPL16, MT1H, MTF2, MTNR1B, MYC, MYH6, MYH9, MYRFL, NCKAP1L, NDRG3, NECAB2, NFE2L1, NFE2L2, NFKBIL1, NGF, NIN, NIPBL, NKX3-1, NKX6-2, NLRP12, NLRP7, NME8, NMUR2, NOCT, NOS3, NOX1, NPHP3, NPNT, NTF3, NTSR1, NUP37, OASL, OAZ3, OR10G9, OR11H4, OR2T3, OR5M10, OR5M3, OR5M9, P2RX7, PABPC1, PAK1, PARVA, PCID2, PCNA, PDCD4, PDGFA, PDHA1, PDX1, PEX14, PFDN5, PFKFB3, PFN2, PGAP1, PHAF1, PINK1, PLA2G12B, PLAUR, PLRG1, PLXNB1, POC1A, POU4F2, PPAN, PPARA, PPARG, PPIA, PPIL1, PPP1R9A, PPP4R3B, PRDM14, PRDX5, PRKAA1, PRKACA, PRKAR1A, PRKCZ, PRKD1, PRNP, PSMA3, PSMB1, PSMB6, PSMD5, PSME1, PSMF1, PTPN11, PTPN6, QDPR, RAB13, RAC3, RACGAP1, RAD51C, RAE1, RANBP2, RANGRF, RAP1B, RAPGEF6, RARS2, RASL10B, REEP6, RELB, RGPD3, RMDN3, ROCK1, RP1L1, RPS14, RPS15, RPS27L, SCIN, SDF2L1, SEC24D, SELENON, SEMA3E, SEMA3F, SERP1, SERPINF1, SESN1, SETD1A, SETD2, SGMS1, SGPL1, SHOC1, SHOX2, SIN3A, SIPA1L1, SIRT4, SIRT5, SKOR1, SLC16A11, SLC25A4, SLC25A6, SLC39A6, SLC6A4, SLC8A1, SLIT1, SLIT2, SMAD3, SMARCA4, SMDT1, SMPD3, SNAPIN, SNRPC, SNX5, SPART, SPP1, SPSB1, SRC, ST6GALNAC4, STAT1, STK4, STX11, STX8, SYCE1, SYK, TAC1, TACC1, TAF1, TAF9B, TBC1D30, TCN2, TFAP4, TGFB1, TGFB2, TGFBR2, THOC1, THY1, TIFAB, TIGIT, TIMM50, TIMM8B, TM7SF3, TMEFF2, TMEM102, TMOD1, TNF, TNFRSF11A, TNKS, TRIM46, TRPM2, TRPV4, TSPY2, TTLL6, TUBGCP4, TWIST1, TXLNA, UBE2G2, UCHL1, UFM1, UGP2, UGT1A10, USP17L2, USP50, VAMP3, VEGFB, VIL1, VPS52, VRK3, WNT16, WNT3, WNT3A, WNT5A, WRAP53, XIAP, ZC3H11D, ZFP36L1, ZNF451, ZYX
Column: bt-30-1-98-supple2.xlsx-GO_BP-Unnamed_302

Genes (439): AAMDC, ABCD3, ACE, ACSS2, ACTC1, ADAM17, ADIPOR1, ADNP, AGTR1, AHSG, AJUBA, AKAP5, AMBP, AMPD2, ANKRD1, AOC1, AP3B2, APBB1, APOA2, APP, ARFIP1, ARG1, ARHGEF15, ARHGEF2, ARID2, ARPC5L, ARSB, ASGR2, ASPH, ATP5F1D, ATP6AP1, ATP6V1B1, AVPR1A, B4GALT2, BAX, BCCIP, BCL3, BECN1, BMAL1, BMP7, BMPR1B, BNIP2, C1QA, C3, C8A, C8B, CACNA1H, CALR, CAMTA1, CAPRIN2, CASP8, CAV1, CCK, CD200, CD244, CD38, CD4, CD40LG, CD44, CDH23, CDK14, CHMP2A, CIAO1, CLASP1, CLEC6A, CNOT11, CNOT6L, COA8, COL18A1, CRCP, CTTN, CUTC, CUX2, CX3CL1, CXCR2, CYP4F11, DACT1, DDX3X, DEFB114, DGKH, DGKI, DHFR, DIPK2A, DLX1, DNAJC15, DNAJC3, DUSP7, DVL2, DYSF, EDN1, EEF1A1, EFNB2, EGF, EGR2, EGR4, EHD3, EIF2AK1, EIF4EBP1, EIF5A, ELF3, ENG, EPAS1, EPHA4, EPO, ERBB2, ERLEC1, ETV6, EVX1, FASLG, FAT1, FBXL15, FBXO11, FBXW5, FCN1, FDXR, FFAR1, FGD2, FGD6, FGF2, FGF22, FGF5, FGF8, FGFR1, FIGN, FOXC2, FOXP3, FUZ, FZD4, FZD6, GADD45A, GADD45B, GATA3, GBGT1, GDF6, GEMIN2, GIGYF2, GJB1, GLI3, GLO1, GNAI2, GNAQ, GNRH1, GNRHR, GOLGA6D, GPC5, GPR18, GPR52, GPS1, GRAMD4, GRAP2, GRIK1, GRIK2, GRM6, GRSF1, GSK3A, HAND2, HCLS1, HEPACAM, HEPHL1, HEY2, HGF, HINT2, HIPK1, HMGB1, HOOK1, HSPA1A, HSPB1, HTR1B, HTR2A, HTR2C, HTR4, HTRA2, HUS1, HYAL2, IFI16, IFIT5, IFNG, IFNL2, IFT140, IFT56, IGBP1, IHH, IKBKG, IL13RA2, IL36R, IL4, IL4R, ILK, ING4, INSRR, INTS3, IQGAP1, IRAK4, IRF6, ISL1, ITPKA, JUP, KCNC1, KCNC2, KCNK4, KCNN2, KCNQ5, KL, KLHL42, KMO, KMT2B, KNG1, KPNA6, KRT1, LAMP1, LBP, LGALS1, LGR5, LHB, LHX2, LILRA5, LIMS1, LOC102724197, LPAR3, LRP8, LSM7, LTC4S, LTN1, LUM, MAFF, MAK, MAP1B, MAP2K2, MAPK1, MAPK13, MAPK3, MAPKAPK3, MAPT, MBTPS2, MCOLN1, MDM2, MEA1, MED1, MESP1, METTL22, MFN1, MILR1, MLXIP, MT1M, MTDH, MVB12A, MYC, MYH10, MYH7, NALCN, NAPB, NAV3, NBEAL2, NCAPD2, NCAPH2, NCBP2, NCK1, NCOA1, NDUFAF2, NFE2L2, NFKB1, NHLH2, NIBAN2, NKX3-1, NLRP2B, NMT1, NPY, NR1H2, NR3C1, NTRK3, OCA2, OR10R2, OR10S1, OR12D2, OR5AU1, OR5M1, OR5M10, OR5M8, OSMR, OTX1, P2RY1, PAK3, PCID2, PCM1, PCP4, PDCD5, PDGFB, PDHA2, PDK1, PECAM1, PFKFB2, PFKFB4, PGLYRP4, PHLDA2, PHPT1, PIK3R1, PKD1, PKHD1, PLCE1, PLCG2, PMAIP1, PML, PNPT1, POC1A, POLR2D, PPA2, PPARA, PPARD, PPP1CA, PPP2R5A, PPP3CB, PRAMEF12, PRDX2, PRKAA1, PRKAA2, PRKAR2B, PRKCQ, PRKCZ, PRKD1, PRKD2, PSMA4, PSMB2, PSMB7, PSME2, PSPH, PTCHD3, PTF1A, PTK2, PTPN18, PTPRC, RAB11FIP5, RAB13, RAB23, RAB27A, RAB8A, RAD1, RAD51B, RAF1, RANGAP1, RAPSN, RBM22, RBM26, RBP4, RCAN1, RELN, RHOA, RMP64, RNASE7, RNF2, RPS15, RPS15A, RPTOR, RUFY3, RUNX2, RYR1, SALL1, SAV1, SEMA3B, SEMA7A, SERPINF1, SFRP1, SGTB, SHARPIN, SHH, SHPRH, SIN3A, SIRT3, SIRT4, SLC17A7, SLC24A1, SLC25A30, SLC25A5, SLC51A, SLC8A1, SLC9A1, SMAD4, SMARCB1, SMPD3, SNAP23, SNAP29, SNAP91, SNRPD1, SOCS1, SPATA31E1, SPIRE1, SPTBN1, SREBF1, STAR, STAT3, STAT5B, STX4, SUV39H2, SYT17, TAC1, TAF9B, TAL2, TAMALIN, TENM3, TFAP4, TGFB1, TGFB2, TGM1, TH, THRAP3, TIE1, TNC, TNKS2, TOE1, TPTE2, TREM2, TRIB2, TRPM4, TRUB2, TSHB, TXN2, UBE2B, UBE2T, UBE2V2, UBE3C, UCK2, UGT1A8, USP51, UTP3, VAMP2, VEGFA, VIM, VLDLR, VPS4A, VSIR, WDFY1, WNT5A, XIAP, XRCC2, XRCC6, YWHAE, ZC3H8, ZDHHC18, ZNF536, ZNF703
Column: bt-30-1-98-supple2.xlsx-GO_BP-Unnamed_303

Genes (442): A2M, A4GNT, ABCD2, ABCD3, ABHD12, ABLIM3, ABR, ACER2, ACO1, ACP4, ACVRL1, ADGRG3, ADIPOQ, AGT, AHR, AIF1, AKR1C1, AMN, ANK1, ANKIB1, ANKS4B, ANOS1, AP2A2, APEX1, APPL1, AR, ARF1, ARG2, ARHGAP15, ARHGEF16, ARHGEF2, ARRB1, ARRB2, ASPM, ATP7A, ATP8A2, AURKAIP1, AURKB, AXL, B3GALT4, BAG6, BBOF1, BCAR1, BCL2, BCL6, BIN1, BIRC5, BLK, BMERB1, BMP7, BMPR2, BPIFB2, BTBD3, BTK, BUD23, C3, C3AR1, C4A, C6orf89, C8B, C8G, CAB39, CACNA1A, CACNA2D2, CACNA2D4, CARMIL1, CAV1, CCL3L3, CD247, CD58, CD6, CD80, CDC23, CDC26, CDC50A, CDK5R1, CDKL3, CDT1, CELA1, CELF4, CELSR3, CEMIP, CH25H, CNOT6L, CNTN2, CSDC2, CUEDC2, CXCL12, CXCR1, CYCS, CYP27B1, DAPL1, DDT, DGAT1, DGKQ, DHODH, DHX9, DMPK, DNMT3L, DPCD, DUOX2, DUSP8, DUSP9, DVL3, DYNC1LI1, ECSCR, EDN3, EEF1A2, EFNB3, EIF2AK1, EIF2AK2, EIF4EBP2, ENO1, EPHA5, EPN1, EPO, EPS15, EREG, EXT1, FAT2, FBXW7, FBXW8, FCGR2B, FERRY3, FFAR3, FGF6, FGF9, FHIT, FHL1, FLRT3, FLVCR1, FMR1, FRK, FUZ, FXYD2, G6PD, GCDH, GDAP1, GJB2, GK, GLS2, GNAQ, GNAS, GNG3, GOLGA4, GOLGA8M, GON4L, GOT1, GPC3, GPC4, GPR173, GPS2, GPX4, GRP, GSK3B, GSN, H2BC1, H3C1, HAVCR2, HDAC1, HIGD1A, HMGB2, HSP90AA1, HSPA1B, HTR2B, HTR5A, HYAL1, HYAL2, IAPP, IBTK, IFI27, IFNL3, IGF1, IGF2, IL10, IL15, IL1A, IL1B, IL5RA, IL6, ILDR1, INHA, INPP5K, INTS7, IPCEF1, IRS1, ITGA2, JAM3, KANK2, KAT2A, KCNC2, KCNK9, KCNQ1, KIAA0319, KRT1, KRT6A, KRTAP9-9, LBP, LCMT2, LCN2, LGALS3, LHCGR, LHX1, LHX3, LINGO1, LMO7, LSM8, LY6H, LZTFL1, MAP1B, MAP1LC3A, MAP2, MAP3K12, MAP3K4, MAPK1, MAPK11, MAPK7, MAPK8, MAPK8IP1, MAPKAPK5, MAVS, MCEE, MCOLN3, MECOM, MED1, MEF2C, METTL21C, MFHAS1, MIA3, MKKS, MOV10, MPI, MRNIP, MT1X, MTHFD1L, MTNR1B, MUC16, MYL2, MYLIP, MYO1A, MYO5A, MYRFL, NAB2, NALF2, NAPA, NEUROG3, NF1, NKX6-1, NME1, NMT2, NODAL, NPSR1, NPTN, NQO2, NR2E1, NRK, NSUN7, NUMA1, NUP62, OBSL1, ONECUT1, OR12D1, OR2T29, OR4M2, OR5M1, OR5M11, OR6T1, OR9G1, OTX2, OXT, PBLD, PCNA, PCSK5, PCTP, PDCL3, PDE5A, PDGFRA, PDHB, PDK2, PEA15, PER2, PFKL, PGF, PHF6, PITX2, PKD1, PKD1L3, PKD2, PLA2G6, PLD1, PLEKHB1, PLG, PLSCR2, PLXNA3, POLE3, POLR2G, PPFIA2, PRAMEF8, PRKAA1, PRKACA, PRKAG1, PRKAG2, PRKCA, PRKG2, PRNP, PRTN3, PSEN1, PSMA5, PSMB3, PSMB8, PSMD7, PTBP1, PTEN, PTPN1, PTPRJ, PTX3, PYCARD, RAB11B, RAB27B, RAB8B, RAD51D, RALB, RANGAP1, RANGRF, RAP1A, RAPGEF1, RARA, RBM15, RBMS3, RBPJ, RBX1, RCC2, RECQL5, RELN, REXO4, RFWD3, RGCC, RHOBTB2, RIMBP2, RIPK1, RITA1, RND2, RNF112, RNF144A, ROBO1, ROR2, RPS15A, RPS16, RUFY3, RUNX1, S100A7, SATB1, SCT, SEMA6A, SENP6, SERPINB7, SFMBT1, SFRP2, SH3GLB1, SHANK1, SHROOM2, SIRPG, SIRT1, SIRT2, SIX1, SLC39A1, SLC8A3, SMAD3, SMARCA4, SNRPD2, SNX13, SOCS7, SOS1, SP1, SPDEF, SPEM1, SPG21, SRC, SREBF2, SSB, STAT1, STAT5B, STRA6, SV2A, SYK, TAF9, TAOK3, TAPT1, TBC1D26, TBC1D9, TBXA2R, TCL1B, TEK, TESK1, TFRC, TGFBR1, TGFBR2, TGFBRAP1, THBS1, TIMP1, TMBIM6, TMEM102, TMEM108, TMEM176B, TMEM225, TMEM59, TNFSF11, TNFSF4, TNIP2, TNKS, TP63, TRIB3, TRPM4, TRPV1, TSPO, TTBK1, TTN, TVP23C, TWIST1, UBE2S, UBE3A, UBR5, UCN, UGT1A7, UMPS, USP54, VEGFA, VEPH1, VNN1, WFDC1, WNT1, WNT5B, WNT7A, WWC1, XPO4, YIPF5, YJU2, ZDHHC12, ZEB2, ZHX3, ZMYND8, ZSWIM9
Column: bt-30-1-98-supple2.xlsx-GO_BP-Unnamed_304

Genes (434): ABHD1, ADCY4, AGO2, AGTR2, AIF1, AIM2, AKT1, ALDH3A2, ALG11, AMELX, AMIGO2, AOC1, APOB, APOBEC3C, AQP1, AR, ARC, ARHGAP35, ARHGDIA, ARL2, ASPM, ATF4, ATF5, ATG4C, ATP2A1, ATP2C1, ATP5IF1, ATP5MC3, ATP6V1D, ATXN7, AVPR1B, AZU1, B3GALNT1, B3GNT6, BAG4, BBS12, BCL10, BECN1, BLM, BMP4, BMPR1A, BNIP1, BTG2, C4A, C4B, C8G, C9, CACNA1C, CACNA2D2, CANX, CAPG, CARD10, CAT, CAVIN1, CBL, CCAR1, CCAR2, CCDC39, CCDC88A, CCL3L3, CCNB1, CCR2, CD19, CD28, CD34, CD40LG, CD70, CD79A, CD86, CDC73, CDH26, CDHR2, CDKL5, CELA2A, CHMP1A, CHMP1B, CHMP6, CHST11, CLIP3, CNOT10, COL28A1, CPSF3, CRADD, CRTAM, CTAGE15, CXCR2, CXXC4, CYB5R3, CYTH3, D2HGDH, DAB2, DAO, DARS1, DCAF11, DDIT3, DDR2, DDX3X, DEUP1, DIXDC1, DMAC2L, DNAJC30, DNASE1, DOK4, DRAXIN, DUSP9, DVL2, DYNC1LI1, EDNRA, EDNRB, EED, EHMT1, EIF2AK4, ELAVL1, ELF4, EML4, ENG, ENPP1, ENPP4, EPHA7, EPS15, ERBB2, ERBB3, ESRP1, EXOSC5, EYA1, EZH1, FADD, FAS, FCER1G, FER, FFAR2, FGF10, FGF7, FGFRL1, FHOD1, FKBP8, FMR1, FOLH1, FOXF2, FOXJ3, FOXP1, FUOM, GAL, GATA4, GCLC, GHRL, GINS4, GNB1, GNG4, GNMT, GNRH1, GOLGA2, GOT2, GPAA1, GPC3, GPD1L, GPS2, GRB2, GRIN1, GRIP1, GSK3A, GSTM2, GSTP1, H2BC12, H3C4, HACD3, HAND1, HBEGF, HEPHL1, HERC4, HMGCR, HNRNPU, HSF1, HSP90AB1, HSPA8, HTR2C, HTR6, HTRA2, IDI2, IFI16, IFNL1, IFT74, IFT81, IKBKE, IL12B, IL15RA, IL1B, IL2, IL23A, IL27, IL4I1, IL6, IL6R, INHBA, INIP, INTS12, IP6K2, ISLR2, ITGA2, ITGAM, ITGB1BP1, JAM2, JPH3, KCNE1, KCNK13, KCNQ1, KIT, KLF15, KRT16, KRT6A, KRTAP4-6, KYAT3, LCE3A, LCK, LCP2, LIMS1, LIN7A, LIPC, LMAN2L, LMOD1, LRIG2, LRP8, LRRC32, LTV1, LYN, MADD, MAP2, MAP2K3, MAP3K5, MAPK10, MAPK3, MAPK7, MAPRE1, MAPT, MDK, MEGF8, MEN1, METTL21C, MFN2, MID1IP1, MMD2, MT2A, MTOR, MYBPC3, MYDGF, MYL3, MYO1C, MYOZ2, NAGPA, NBN, NCKAP1L, NDEL1, NEDD4L, NELFE, NF2, NKX2-1, NLRC4, NLRP7, NME2, NME5, NMT2, NOC2L, NOS3, NPVF, NPY, NR1H2, NRG1, NRK, OGT, OPA1, OPN1MW, OR11A1, OR4D5, OR4F6, OR51E2, OR5AK2, OR5AR1, OR9G1, P2RX4, PAFAH2, PAG1, PAOX, PARD3, PAX2, PDE4B, PENK, PEX2, PFKM, PIK3C3, PIK3R2, PITX3, PKHD1, PLEK, PLK1, PLSCR3, PLXNB2, POLA1, PON3, POR, POU2F3, PPFIA1, PPME1, PPP1R13B, PPP1R14A, PPP3CC, PRAMEF17, PRDM1, PRDX2, PRKAR1A, PRKCD, PRKCI, PRMT6, PSEN1, PSMA6, PSMB4, PSMB9, PSMD8, PTEN, PTPN2, PTPN22, PTPN6, PTPRS, RAB5C, RAB9B, RABGAP1, RAN, RAP1B, RAP1GAP, RASA1, RASGRF1, RBPJ, RCC2, RCSD1, RGCC, RHOA, RIPK1, RNASEH1, RNF115, RNF26, RNF40, RPS16, RPS17, RPS6KA1, RTP2, RUNX3, RUVBL1, SAA1, SCRIB, SDK1, SEC16A, SEMA5A, SERPINA2, SERPINE2, SETDB1, SHH, SHISA6, SKI, SLC2A8, SLC37A4, SLC39A3, SLC5A6, SLC9A1, SLIT2, SMAD4, SMARCB1, SMC1A, SMPD3, SNAI2, SNCB, SNRPD3, SNX13, SNX5, SOSTDC1, SOX17, SP110, SPINK1, SRI, SRSF1, STAC2, STAR, STAT3, STX17, STYXL1, SUMO1, SUV39H1, SYAP1, SYCE2, SYTL2, TAL1, TBX3, TCF7L2, TESC, TESK1, TF, TFRC, TGFB1, TGFB3, TGFBR3, TGM2, TLR2, TMEM38B, TNFRSF12A, TNFRSF21, TNFSF14, TNN, TOLLIP, TOPAZ1, TP53, TP63, TRAK1, TRAPPC12, TRARG1, TREM2, TRPC4AP, TSPO, TUB, UBE2J1, UGT1A6, UHRF1, UNC13D, UNG, URI1, USP17L2, VIL1, VPS35, WNT16, WNT3, WNT4, WNT7B, WNT8A, ZFPM2, ZNF449, ZNF609, ZNF703
Column: bt-30-1-98-supple2.xlsx-GO_BP-Unnamed_305

Genes (423): ABCA2, ABL1, ABR, ACADVL, ADAM9, AFG1L, AGO3, AIMP1, AKT1, ALCAM, ALOX12, ALX1, AMN, AMOTL2, ANAPC15, ANAPC2, ANG, ANGPTL4, ANKRD13D, ANO9, AP3D1, APOBEC3A, APOC1, ARF6, ARFIP2, ARHGAP4, ARRB2, ARV1, ATP13A5, ATP5F1A, ATP5F1E, ATP5MC2, B3GALT2, BCO1, BECN1, BLOC1S3, BMP2, BMP5, BMP7, BRD4, C2CD4B, C4B, C4BPA, C5AR2, C9, CABIN1, CACNA1D, CACNG8, CACTIN, CAMKMT, CAPN2, CAPZA1, CASQ1, CATSPER4, CAV1, CAV3, CBFB, CCL1, CCNB1, CCND2, CD28, CD36, CD79B, CD80, CDHR3, CDY2B, CEP290, CLTCL1, CNIH2, CNNM4, COBL, COP1, CRBN, CRIPTO, CUL4A, CUL5, CYTH2, DACH1, DAND5, DCAF4, DCLK2, DCXR, DDRGK1, DEFB103A, DENND3, DHX58, DNAAF4, DNASE1L3, DUSP1, DVL2, DVL3, E2F1, EEF1A2, EEF2K, EGFR, EIF2AK3, EIF2B1, EIF2S1, EIF4G1, EIF5A, ELF1, ENAH, ENG, ENO1, EPB41L5, EPHA4, EPHA8, ERBB2, ERBB3, ERCC6, ERLEC1, EXOC1, EYS, EZH2, FADS1, FASLG, FES, FGF1, FGF12, FGF8, FGG, FIG4, FLRT3, FNIP1, FSCN3, GADD45GIP1, GALNTL6, GALP, GAMT, GAS6, GATA6, GBF1, GCLC, GDAP1, GDF5, GEN1, GJB5, GK2, GML, GNRH1, GOLGA4, GPD1, GPR15LG, GPR55, GPX4, GRB2, GRIK5, GRIN1, GRIN2A, GSK3A, GSK3B, GSTP1, H3C3, HCFC1, HHEX, HMOX1, HPS1, HSP90AA1, HSPB1, HSPD1, HTR7, HYAL2, IFIT1, IFT25, IGF2, IL12RB1, IL13, IL16, IL1RAP, IL2RA, IL36G, IL6R, IL6ST, INHBB, INPP5K, IQGAP1, ITGA1, ITGA10, ITGB2, JMJD8, KANK1, KCNJ11, KCNK12, KCNK3, KCNT2, KDM3A, KDR, KEL, KITLG, KRTAP2-1, LAMA1, LAMTOR2, LCE3B, LDLR, LIF, LIMA1, LIN7B, LOX, LRP1, LRRK1, LSM4, MAP2K1, MAP2K5, MAP4, MAP6, MAPK1, MAPK3, MAPK8IP1, MATN1, MBD1, MBNL3, MEF2C, METRN, MFF, MKKS, MMACHC, MRNIP, MRS2, MSRB2, MT3, MTNR1B, MTOR, MYBPH, MYLK, MYO5A, NAA10, NAE1, NCKAP5, NCOR1, NDNF, NEDD9, NHLRC1, NIPBL, NKD2, NOD2, NODAL, NOVA1, NOX1, NPC1, NPHP4, NPM1, NPPA, NPPC, NQO1, NR1H4, NR2F2, NSMF, NSUN2, NTN1, NUBP1, OPN4, OPRPN, OR10H3, OR4F15, OR5AK2, OR5B2, OR6Q1, OR8B12, ORAI3, P2RX7, PAGR1, PANX2, PAX2, PAX6, PDE3A, PDE4D, PDE8A, PDGFC, PDGFRB, PDPK1, PER2, PERP, PEX3, PFAS, PFKP, PHLDA1, PIK3CB, PIK3R4, PKD1L1, PKN1, PKNOX1, PLAC8, PLCD4, PLEK, PLK1, PLPP3, PLXNB3, PNPT1, POLE, POU4F2, PPM1H, PPP1R15B, PPP2R3C, PPP3CA, PPP3R1, PRDX2, PRKAG2, PRKAR1B, PRKD1, PRODH2, PRRX1, PRSS1, PRTG, PSEN1, PSEN2, PSMA7, PSMB10, PSMB5, PSMD6, PSMD9, PSME4, PTCD3, PTK2, PTPN23, PTPN6, PTPRC, RAB11B, RAB3D, RAB8A, RAC1, RAD23A, RAD9A, RANBP1, RANBP3, RAP1GDS1, RAPGEF1, RARRES2, RASGEF1A, RB1, RBP4, RHOQ, RIF1, RNF207, RNF216, ROCK2, ROPN1L, RORA, RPS17, RPS18, RYBP, SAR1A, SASH1, SBNO2, SELENOS, SEMA3F, SEMA4C, SERP1, SERPINE1, SERPINF2, SERPINI1, SETX, SFN, SHANK2, SHC3, SHPRH, SLC17A6, SLC25A21, SLC38A2, SLF2, SMAD3, SMG5, SMO, SNCA, SNRPE, SNX10, SOD1, SPINT4, SRPK1, SRSF5, SSTR4, ST18, STAT5A, STAT5B, STEAP2, STRA6, STX8, SYNE3, TARBP1, TCTA, TESC, TFRC, TGFB1, TGFBR1, TH, THRA, THY1, TIAM1, TICAM2, TMTC3, TNFSF9, TNIP3, TNKS2, TNRC6A, TP53INP1, TP73, TPM1, TPMT, TRA2B, TRIM32, TRPV6, TSPOAP1, TULP1, TYRO3, UBE2D3, UGT1A5, UNG, UPP1, VARS2, VCP, VDR, VPS4B, VTN, WAC, WAS, WBP11, WNT10B, WNT5A, WRAP73, XAB2, XCL2, XK, XRN1, ZNF335
Column: bt-30-1-98-supple2.xlsx-GO_BP-Unnamed_306

Paper: PMC8724844 (part 87 of 138)
